Source: Rummagene, which extracts columns of genes from supplementary tables. Genes are given as human symbols even where the study used another organism, and not in the table's order.

Genes (6): ZEB1 GAPDH SNAI1 SNAI2 ZEB2 MDM2
Column: 12885_2023_Article_10861.nxml--Gene
Caption: prediction algorithm identified five validated target genes that are liver-tissue and HCC-disease specific (Table **4**)  Alignment features of five experimentally validated potential targets of miR-590-3p in hepatocellular carcinoma predicted by the CSmiRTar algorithmSETD7RACGAP1YWAHZRAPGEF1MDM2

Paper: PMC10157954
